Source: Rummagene, which extracts columns of genes from supplementary tables. Genes are given as human symbols even where the study used another organism, and not in the table's order.

Genes (5): EED AEBP2 SUZ12 RBBP4 EZH2
Column: elife00005s002.xlsx-Intramolecular_crosslinking-Protein1; elife00005s002.xlsx-Intramolecular_crosslinking-Protein2
Caption: about 60 intra- or inter-molecular sites of interaction within the PRC2-AEBP2 complex (Figure 5; **Supplementary file 1**)  Inter- and intramolecular crosslinking.DOI: http://dx.doi.org/10.7554/eLife.00005.020

Paper: PMC3482686
